Paper: PMC7928443
Source: Rummagene, which extracts columns of genes from supplementary tables. Genes are given as human symbols even where the study used another organism, and not in the table's order.

Column: pgen.1009407.s010.docx-0-HUMAN_ORTHOLOG
Caption: analyses confirmed 21 genetic interactions between αSyn and the yeast Tet-alleles of essential genes (**S1 Table**)  Identified genetic interactions between αSyn and Tet-alleles of essential genes.The first column indicates the standard gene name. The second column indicates the human orthologs. Type and strength correspond to observed genetic interactions in spotting assays after downregulation of the essential genes resulting in synthetic-sick (-) phenotype (protective gene) or growth enhancement (+) phenotype (drug target). Brief description of the protein function is deduced from the Saccharomyces genome database (SGD). Genes were classified in one functional category according to their function or biological process using Gene Ontology (GO) annotations, generated by Saccharomyces Genome Database (SGD) Gene Ontology Slim Mapper, FunSpec webserver and manual curation.(DOCX)  Click here for additional data file
Genes (15): HSF1, RCL1, CHADL, HSPD1, CPSF1, DDX10, TUBA1C, POLR2J, CETN3, PSMD14, COPZ1, PCNT, POLR1C, PSMA1, POLR2F
